Gene lists read by software from the paper's tables and supplementary files (Rummagene). Names were converted to human gene symbols, whatever the organism studied; row order is not kept.

Genes (14): ACKR1, CD74, GNLY, KLRB1, PALMD, KLF4, FCGR3A, PECAM1, CD68, MALL, ROBO4, CAV1, CXCL11, VWF
Column: v1.xml-TABLE_1-CHRONIC_ANTIBODY_REJECTION_CAMR

Genes (23): CD74, CAV1, ACKR1, GZMB, TNFRSF18, TBX21, FCGR3A, PSMB10, ITGAX, CD3D, KLRB1, CD68, PDCD1, TEK, VWF, GNLY, CXCL11, CD8A, CD4, CD69, CCL5, ICOS, IL33R
Column: v1.xml-TABLE_1-Unnamed_3

Genes (38): FCGR3A, CXCL11, TBX21, SH2D1B, BCL6, IFNG, TNFRSF18, GZMB, PDCD1, TEK, FAS, CCR5, MYBL1, TGFB1, ROBO4, CD74, CAV1, ICOS, CCL5, KLRB1, IL33R, CD8A, CD3D, VWF, CD68, PSMB10, FOXP3, CCR4, CD4, CD69, KLRF1, MALL, IL4, IL6R, ITGAX, PALMD, GNLY, PECAM1
Column: v1.xml-TABLE_1-Unnamed_6

Genes (31): KLRB1, PLA1A, TEK, ROBO4, CAV1, PLAT, KLRF1, THBD, VWF, B3GAT1, SH2D1B, PDCD1, IL33R, FCGR3A, PALMD, ITGAX, FGFBP2, CDH5, PSMB10, CD74, ICOS, CD8A, MYBL1, PECAM1, MALL, KLF4, SOX7, CD3D, CD68, RHOJ, ACKR1
Column: v1.xml-TABLE_2-CLUSTER_C; v1.xml-TABLE_2-CLUSTER_F; v1.xml-TABLE_2-Unnamed_6; v1.xml-TABLE_2-Unnamed_9; v1.xml-TABLE_2-Unnamed_12; and 1 more

Paper: PMC5992005
